Source: Rummagene, which extracts columns of genes from supplementary tables. Genes are given as human symbols even where the study used another organism, and not in the table's order.

Genes (121): ABHD6, ACHE, ACP1, ADORA1, ADORA2A, ADORA3, ADRA1A, ADRA2C, AKR1B10, APH1A, APH1B, AR, ATP12A, BACE1, BCHE, CA1, CA2, CA4, CD81, CDC25A, CDC25B, CHRM1, CHRM2, CHRM3, CHRM4, CHRM5, CNR1, CNR2, CYP17A1, CYP19A1, CYP2A6, CYP2C19, CYP51A1, DRD2, EPHX2, ESR1, ESR2, FAAH, FABP1, FABP3, FABP4, FABP5, G6PD, GABBR1, GCGR, GLI1, GLI2, GPBAR1, GRM5, HIF1A, HMGCR, HMOX1, HRH3, HRH4, HSD11B1, HSD17B2, ICMT, IDO1, JAK1, JAK2, JAK3, KCNA5, LRRK2, NCSTN, NPC1L1, NR1H3, NR1H4, NR1I3, NR3C1, NR3C2, OPRD1, OPRK1, OPRM1, OXTR, PABPC1, PARP1, PER2, PGR, PIK3CA, PIK3CG, PLA2G1B, PLK1, POLA1, PPARA, PPARD, PRKCD, PSEN1, PSEN2, PSENEN, PTAFR, PTGS1, PTGS2, PTPN1, PTPN2, PTPN6, PTPRF, RBP4, RORA, RORC, SCD, SCN5A, SCN9A, SHBG, SHH, SIGMAR1, SLC10A2, SLC6A2, SLC6A3, SLC6A4, SQLE, SREBF2, TAAR1, TNNC1, TNNI3, TNNT2, TRPA1, TRPM8, TRPV1, TRPV3, TYK2, UGT2B7
Column: Table1.DOCX-0-Gene_symbol

Genes (98): A2M, ABCA7, ACKR1, ADCYAP1, ADRB1, AKT1, ANKK1, APOL4, ARHGEF10, ATF3, ATXN10, BAG1, BRCA1, CACNA1A, CAMK2A, CASP3, CDH13, CHRM2, CHRNG, CLOCK, COASY, COLEC11, CPOX, CRP, CTSF, DAOA, DGKB, DNAJC5, DRD2, DUSP6, EFNB3, ENPP1, FAM20C, FGFR1, FOLH1, G3BP1, GABRB3, GBA1, GGCX, GLYAT, GRIA1, GRIN1, GRM4, GSTM1, HCRT, HDAC9, HLA-DRB1, HRAS, HTR1B, HTR3A, IDO1, IL18, IMPA2, KCNJ10, KIF17, LGI1, MAOA, MAPT, MCHR1, MSTO1, MYH7, NCS1, NPAS2, NR4A2, OAS2, OPRK1, OXTR, PCDHAC2, PDE4A, PDZD7, PHEX, PLA2G6, POLG2, PPP3CC, PRKAR1A, PRNP, PYY, REN, RP1L1, SCN1A, SGCE, SLC18A1, SLC29A3, SLC6A2, SMIM30, SOD2, STUB1, SYT3, TAFAZZIN, TBX1, TH, TNFRSF1B, TREX1, TSC2, UBE2A, VEGFA, WNT8A, ZEB2
Column: Table1.DOCX-1-Gene_symbol

Genes (98): AAGAB, ABCB1, ADAMTS18, ADCYAP1R1, ADRB2, ALB, AP2S1, APP, ARMC5, ATF4, ATXN2, BCR, BSCL2, CACNA1B, CAMK2B, CASR, CDKN2A, CHRM5, CISD2, CLRN1, COG4, COMT, CREB1, CRY1, CXCL8, DISC1, DNMT1, DRD3, EBP, EGR3, EPO, FEV, FGFR2, FOS, GABBR2, GAD1, GCH1, GH1, GLYATL1, GRIA2, GRIN2A, GRM5, GSTT1, HCRTR1, HDC, HMBS, HRH1, HTR1E, HTR3B, IFNA2, IL1A, INS, KCNJ2, KIF21A, LHPP, LRRTM1, MAOB, MASP1, MECP2, MTHFR, MYL3, NEFM, NOS1, NPS, NRG1, OFD1, OPRM1, P2RX7, PCLO, PDE4B, PENK, PHOX2B, PLEKHM2, POMC, PPP3R1, PRKCA, PRSS56, RAC1, RIC3, RRM2B, SDHA, SHANK2, SLC18A2, SLC2A1, SLC6A3, SMPD4, SORCS3, STXBP1, SYT7, TAP1, TBX19, THAP1, TNNC1, TRH, TSPO, UCN, VGF, WWC1
Column: Table1.DOCX-1-Gene_symbol_1

Genes (97): AANAT, ABCD1, ADCY1, ADH1B, AGO1, ALG9, AP3B1, APRT, ATP1A2, ATXN3, BDNF, BMAL1, BSN, CACNA1C, CAMTA2, CAV3, CEP85L, CHRNA2, CLCC1, CMKLR1, COL11A1, COX15, CRH, CRY2, CYP2B6, DBH, DOCK6, DRD4, EDNRA, EIF2B4, ERBB3, FGD1, FKBP5, FTO, GABRA1, GAD2, GDAP2, GJA5, GNAS, GRIA3, GRIN2B, GRM7, HDAC2, HEXA, HOMER1, HSD11B1, HTR2A, HTR4, IFNG, IL1B, JAM2, KCNJ6, KMT2B, LIF, LRRTM2, MAPK1, MBD1, MED12, MTOR, MYLK2, NF1, NOS2, NPSR1, NRN1, OPHN1, OR7D4, PAH, PDCD1, PDE4D, PER2, PICK1, PMCH, PPP1R14A, PPT1, PRKCG, PSEN1, RAD21, RIMS1, RTEL1, SDHB, SHANK3, SLC1A1, SLC38A8, SLC6A4, SNAP25, SPAST, SYN1, TAC1, TAS2R16, TCF4, TIMELESS, TOR1A, TRNT1, TTC19, UQCRC1, VPS13A, XBP1
Column: Table1.DOCX-1-Gene_symbol_2

Genes (99): AARS1, ABL1, ADCY5, ADH1C, AGT, ALK, APAF1, AQP4, ARRB2, ATP1A3, ATXN8, BICC1, BTK, CACNA1G, CARS1, CBS, CHAT, CHRNA4, CLCN4, CNR1, COL2A1, CRHBP, CSF1R, CYP2C19, DCTN1, DKK4, DPP4, DTNBP1, EED, ELP1, ESR1, FGF14, FLT4, FXN, GABRA2, GAL, GDNF, GLA, GNB3, GRID1, GRK2, GRN, GYPE, HDAC4, HIF1A, HP, HSPA1A, HTR2A, HTR7, IFT140, IL1RAPL1, JPH3, KCNK2, KMT2D, LMNB1, LTA4H, MAPK14, MC1R, MEN1, MT-CO2, MTR, MYO7A, NGF, NOS3, NPY, NRXN1, OPLAH, OTX2, PANK2, PDE11A, PDGFB, PER3, PIK3R1, PNOC, PPP1R17, PRDX1, PRKCI, PSEN2, RAP1A, RNF123, RTN4R, SEPTIN9, SHROOM4, SLC1A2, SLC4A1, SLC7A6OS, SNCA, SRD5A1, SYN2, TACR1, TBC1D7, TDO2, TLE1, TP63, TRPA1, TTR, USH2A, WARS2, XK
Column: Table1.DOCX-1-Gene_symbol_3

Genes (95): AARS2, ACAD9, ADCY7, ADRA2A, AIM2, ALPK3, APOE, AR, ARTN, ATP2A2, BPNT1, CALCA, CARTPT, CCDC8, CHCHD2, CHRNA6, CLN3, CNR2, COL4A1, CPLX1, CRHR1, CSMD2, CYP2D6, DEAF1, DLG4, DPYSL2, DUSP1, EFHC1, ELP4, EXT1, FGF17, FMO3, FXR1, GABRA3, GAP43, GFAP, GLO1, GPR3, GRID2, GRM1, GRPR, HBA2, HDAC5, HLA-DQA1, HPCA, HTR2B, HTT, IGF1, IL6, KANSL1, KCNT1, LDHA, LMTK3, M6PR, MAPK3, MC4R, MMACHC, MUC1, NCAM1, NGFR, NOTCH2, NR3C1, NTRK2, OPN4, OVOL2, PANX1, PDE1B, PDGFRB, PEX5L, PINK1, PNPT1, PPP1R1B, PRICKLE2, PRKCZ, PTGS2, RAP2A, S100A10, SERPINA6, SIRT1, SLC20A2, SLC6A1, SLCO1C1, SNCB, STK11, SYNJ1, TACR2, TBL1XR1, TET3, TNF, TPH1, TRRAP, TWNK, USP8, WFS1, XPR1
Column: Table1.DOCX-1-Gene_symbol_4

Genes (99): ABCA13, ACE, ADCY8, ADRA2C, AIP, AMACR, APOL2, ARCN1, ASMT, ATP6V0A2, B2M, BRAF, C9orf72, CALM2, CASP12, CD247, CHI3L1, CHRNB3, CLN6, CNTF, COLEC10, CPLX2, CRHR2, CSNK1D, CYP3A4, DGCR8, DNAJC12, DRD1, DUSP4, EFNB2, ENAM, F8, FGF20, FMR1, FZD8, GABRA6, GAS1, GFRA1, GLUL, GPX1, GRIK3, GRM2, GSK3B, HCN1, HDAC6, HLA-DQB1, HPS1, HTR1A, HTR2C, IARS1, IL10, IL6R, KCND3, KCTD17, LEP, LRRC7, MAGEL2, MAPK8, MCCC2, MMP9, MYF5, NCDN, NLGN4X, NOTCH3, NR3C2, NTS, OPRD1, OXT, PAX6, PDE2A, PDYN, PFKFB3, PIP5K1C, POLG, PPP2R2B, PRKACA, PRL, PTPA, RELN, RORA, S100B, SFRP1, SLC12A5, SLC25A4, SLC6A15, SLITRK1, SOD1, STMN1, SYP, TACR3, TBP, TGM3, TNFRSF1A, TPH2, TSC1, TYMP, VAMP2, WNT10A, XYLT2
Column: Table1.DOCX-1-Gene_symbol_5

Paper: PMC10985240
